Paper: PMC6593271
Gene lists read by software from the paper's tables and supplementary files (Rummagene). Names were converted to human gene symbols, whatever the organism studied; row order is not kept.

Column: fonc-09-00466.nxml--Gene_symbol
Caption: in the OSblca web server, including KPNA2, TP53, and MYC (17–32). As shown in **Table 2**  The validation of previous reported prognostic biomarkers in OSblcaKPNA2HYAL1TP53MYCRPS6JMJD2AMKi67RRM1MMP2CDH2PTGS2CDH3MDM2CCND3CCND2LGALS3USP28DIABLORB1FGFR3CCND1
Genes (20): CCND1, CCND2, CCND3, CDH2, CDH3, DIABLO, FGFR3, HYAL1, KDM4A, KPNA2, LGALS3, MDM2, MMP2, MYC, PTGS2, RB1, RPS6, RRM1, TP53, USP28
